Source: Rummagene, which extracts columns of genes from supplementary tables. Genes are given as human symbols even where the study used another organism, and not in the table's order.

Genes (5): C2 C3 C4A C5 C6
Column: iovs-66-15-12.nxml-Table_5-Treatment_Cycle

Paper: PMC12697687
